Paper: PMC9412826
Source: Rummagene, which extracts columns of genes from supplementary tables. Genes are given as human symbols even where the study used another organism, and not in the table's order.

Column: DataSheet_1.docx-0-Gene
Caption: 95°C. The primers targeting hepatic IRF6, and muscular FBXL4, UCP3, and CYP26B1were listed in **Table S1**  Click here for additional data file
Genes (5): ACTB, CYP26B1, FBXL4, IRF6, UCP3
